Paper: PMC9374740 (part 1 of 2)
Source: Rummagene, which extracts columns of genes from supplementary tables. Genes are given as human symbols even where the study used another organism, and not in the table's order.

Column: 41419_2022_5152_MOESM3_ESM.xlsx-Sheet1-Unnamed_0
Caption: Supplementary Table S1
Genes (117): ACTA2 AKT1 ALDH1A1 BIRC5 BMP7 BRAF C1S CA9 CASP8 CCL11 CCN1 CCN2 CD36 CD44 CDH1 CDKN2A CHAT CMA1 COL15A1 COL1A1 COL2A1 CR1 CST3 CTLA4 CYP1A1 CYP2E1 DHCR24 DKK3 EDN1 EDNRB EGFR EGR1 EGR2 ELN ENG FGF2 FGFR2 FHIT FN1 GSTM1 GSTT1 HBB HLA-A HLA-B HLA-C HLA-DQB1 HLA-DRB1 HMOX1 HNRNPAB HPGDS HRH1 HRH2 IGF2 IL10 IL5 IL6 KNG1 KRT14 KRT17 KRT18 KRT74 KRT8 LMNA LOX LTA MAP2K1 MAPK1 MAPK8 MDM2 MICA MMP2 MMP3 MMP8 MMP9 MYC NANOG NAT2 NCOA7 NFKB1 NLRP3 NOS1 NOS2 NOX1 NOX4 NPY NR3C2 PLAT PLOD2 PPARG PPIA PTGS2 PTPN11 RACK1 RAF1 REN ROS1 S100A4 SERPINE1 SERPINH1 SFRP4 SKI SNAI1 SNAI2 SOS1 SOX2 SST ST3GAL2 TAC1 TGFB3 TIMP1 TLR5 TP63 TWIST1 VEGFA VIM VIP XRCC3

Column: 41419_2022_5152_MOESM3_ESM.xlsx-Sheet1-Unnamed_1
Caption: Supplementary Table S1
Genes (2272): A2M AARS1 ABCA3 ABCA5 ABCB1 ABCB11 ABCB4 ABCB7 ABCC1 ABCC2 ABCC3 ABCC4 ABCC5 ABCC6 ABCD3 ABCF2 ABL1 ABO ACAD11 ACADVL ACD ACE ACE2 ACER3 ACO2 ACOX2 ACP5 ACTA2 ACTB ACTC1 ACTG2 ACTN2 ACTN4 ACVRL1 ADA ADAM12 ADAM17 ADAM33 ADAM8 ADAMTS1 ADAMTS13 ADAMTS4 ADAMTS5 ADAMTSL1 ADCY10 ADCY8 ADCYAP1 ADGRG2 ADH1B ADIPOQ ADIPOR1 ADIPOR2 ADK ADM ADORA1 ADORA2A ADORA2B ADPRH ADRB1 ADRB2 ADRB3 ADSL AEBP1 AFF4 AFP AGER AGL AGT AGTR1 AGTR2 AHI1 AHR AHRR AHSA1 AHSG AIF1 AIFM1 AIRE AKAP1 AKAP13 AKAP6 AKR1A1 AKT1 ALAS2 ALB ALDH2 ALDOB ALMS1 ALOX5 ALOX5AP ALPL ALPP ALX4 AMBP AMBRA1 AMFR AMY2A ANGPT1 ANGPT2 ANGPTL2 ANKMY2 ANKS6 ANLN ANO1 ANPEP ANTXR1 ANTXR2 ANXA1 ANXA2 ANXA5 ANXA6 AOC1 AOC3 AP1S1 AP3B1 AP3D1 APC APCDD1 APCS APEX1 APIP APOA1 APOA4 APOB APOC2 APOE APOL1 APPL1 AQP1 AQP3 AQP5 AQP9 ARAP2 AREG AREL1 ARG1 ARHGAP31 ARHGEF1 ARID3A ARL13A ARL13B ARL17A ARL2 ARL3 ARL4D ARL6 ARRB2 ARSA ARSB ARSH ART4 ASAH1 ASAH2 ASGR2 ASIC1 ASIC2 ASIC3 ASIC5 ASL ASS1 ASXL1 ATAD3A ATF1 ATF2 ATF4 ATF6 ATG14 ATL1 ATM ATP11A ATP12A ATP1B1 ATP2A1 ATP2A2 ATP2A3 ATP6V0A2 ATP7A ATP7B ATP8B1 ATRAID AURKA AVPR2 AXIN2 AZIN1 AZU1 B3GAT1 B3GNT9 B9D1 B9D2 BACE1 BAG2 BANF1 BANK1 BARD1 BARHL1 BAX BBIP1 BBS1 BBS10 BBS12 BBS2 BBS4 BBS5 BBS7 BBS9 BCAR1 BCHE BCL2 BCL2L1 BCR BDKRB1 BDNF BECN1 BGLAP BID BIRC5 BLM BLMH BLOC1S2 BLOC1S3 BLOC1S6 BMI1 BMP1 BMP15 BMP2 BMP3 BMP4 BMP6 BMP7 BMPR2 BPI BPIFA1 BPIFB1 BRAF BRCA1 BRD2 BRD4 BRSK2 BSG BSND BTNL2 C1QTNF6 C1S C2CD3 C3 C4A C5 C5AR1 C5orf52 CA2 CA4 CA9 CABIN1 CACNA1C CADM1 CALCA CALCR CALD1 CALR CALU CAMK1 CAMK2G CAMP CAND1 CANT1 CANX CAPN1 CAPN10 CASP1 CASP3 CASP8 CASP9 CAST CAT CAV1 CAV2 CBL CBS CC2D2A CC2D2B CCBE1 CCDC28B CCDC51 CCDC88A CCK CCKBR CCL11 CCL17 CCL18 CCL19 CCL2 CCL21 CCL22 CCL24 CCL26 CCL27 CCL3 CCL4 CCL5 CCL7 CCL8 CCN1 CCN2 CCN4 CCN5 CCNA2 CCNB1 CCND1 CCP110 CCR1 CCR2 CCR3 CCR4 CCR5 CCR6 CCR7 CCR9 CCT3 CCT4 CD14 CD160 CD163 CD177 CD1C CD207 CD209 CD226 CD248 CD274 CD28 CD2AP CD33 CD34 CD36 CD38 CD4 CD40 CD40LG CD44 CD52 CD55 CD59 CD5L CD63 CD68 CD69 CD79A CD80 CD8A CDC42 CDH1 CDH11 CDH23 CDH8 CDK1 CDK2 CDKAL1 CDKL1 CDKL2 CDKL3 CDKN1A CDKN2A CDKN3 CDSN CDX2 CEACAM3 CEACAM6 CEBPA CEBPB CEBPZ CEL CELA3B CELSR2 CENPA CENPB CENPC CENPS CEP104 CEP120 CEP164 CEP170 CEP290 CEP41 CEP76 CEP83 CERS1 CETP CFAP418 CFHR1 CFL1 CFLAR CFTR CGA CHAT CHD3 CHD4 CHGA CHI3L1 CHIA CHIT1 CHKB CHN1 CHRD CHRM1 CHRM3 CHUK CISD1 CLCA1 CLCA2 CLCA4 CLCN1 CLCN2 CLCN3 CLCN4 CLCN5 CLCN7 CLCNKA CLCNKB CLDN16 CLDN5 CLEC12A CLEC7A CLEC9A CLIC1 CLINT1 CLTA CLTCL1 CLU CMA1 CNPY3 CNR1 CNR2 CNTLN CNTN3 COL14A1 COL18A1 COL1A1 COL1A2 COL25A1 COL2A1 COL3A1 COL4A2 COL4A3 COL5A1 COL5A2 COL5A3 COL6A3 COL6A5 COL6A6 COL7A1 COMMD1 COMP COPB1 COPE COQ2 COQ6 COQ8B CORO1A CP CPA1 CPA3 CPB1 CPLANE1 CPOX CPT1A CPT2 CR1 CRB2 CRCP CREB1 CREBBP CREG1 CRHR1 CRIM1 CRLF1 CRP CRYAB CSE1L CSF1 CSF2 CSF3 CSF3R CSK CSMD1 CSN1S1 CSNK2A1 CSPP1 CSRP1 CST1 CST3 CSTB CTC1 CTCF CTF1 CTLA4 CTNNA3 CTNNB1 CTRC CTSB CTSD CTSG CTSK CTSL CTSS CTSV CUBN CUX1 CX3CR1 CXADR CXCL1 CXCL10 CXCL11 CXCL12 CXCL13 CXCL17 CXCL2 CXCL3 CXCL5 CXCL6 CXCL8 CXCL9 CXCR1 CXCR2 CXCR3 CXCR4 CXCR5 CYBA CYBB CYCS CYGB CYP11A1 CYP11B2 CYP17A1 CYP19A1 CYP1A1 CYP1A2 CYP26A1 CYP27A1 CYP2C19 CYP2D6 CYP2E1 CYP2J2 CYP2R1 CYP3A4 CYP7B1 CYSLTR1 CYSLTR2 CYTH2 DAB2 DAG1 DCK DCLK1 DCN DCT DCTN1 DCTN4 DDAH1 DDHD1 DDIT3 DDR1 DDR2 DDX41 DDX5 DEFA1 DEFA3 DEFA4 DEFB1 DEFB103A DEFB103B DEFB104A DEFB4A DEPDC5 DEPTOR DERL1 DERL2 DERL3 DES DGKA DGUOK DHCR24 DHCR7 DHFR DKC1 DKK1 DKK3 DKK4 DLAT DLD DLK1 DLL4 DLX3 DMBT1 DMBX1 DMD DNAH5 DNAH8 DNAI1 DNAJA1 DNAJA2 DNAJB1 DNAJB6 DNAJC5 DNASE1 DNASE1L1 DNASE1L3 DNM1 DNM1L DNMT1 DOCK6 DOK5 DOLK DPH1 DPP10 DPP4 DPP9 DRC7 DRD2 DRD4 DSG1 DSP DTL DTNBP1 DUSP19 DYNC2H1 DYNC2I1 DYNC2I2 DYNC2LI1 DYNLL1 DYNLT2B E2F1 EAF1 EAF2 ECE1 ECEL1 EDN1 EDN2 EDN3 EDNRA EDNRB EEA1 EEF1A1 EFS EGF EGFR EGLN3 EGR1 EHD1 EHF EHMT2 EID1 EIF2AK2 EIF2S1 ELANE ELAVL1 ELK1 ELMOD2 ELN ELOB ELOC ELOVL6 ELP1 ELP2 EMC2 EMD ENG ENO1 ENO2 ENPP1 ENPP2 ENPP3 ENTPD1 ENTPD2 ENTPD3 EOGT EP300 EPAS1 EPCAM EPHA3 EPHX1 EPO EPS8 EPX ERBB2 ERBB3 ERBB4 ERBIN ERLEC1 ERLIN1 ERLIN2 ERP29 ESR1 ESYT1 ETFA ETS2 EVC EVC2 EXOC7 EXOSC10 EXOSC9 EZH2 EZR F10 F11R F13A1 F2 F2R F2RL1 F2RL2 F3 F5 F7 F9 FABP12 FABP4 FADD FADS1 FADS2 FAH FAM111B FAM120A FAM13A FAM20A FAN1 FAP FARSA FAS FASLG FBL FBLN2 FBLN5 FBN1 FBRS FBXO32 FCAMR FCER1A FCER2 FCGR2A FCGR2B FCGR3B FCN2 FDFT1 FDPS FECH FERMT2 FGA FGF1 FGF10 FGF19 FGF2 FGF21 FGF23 FGF7 FGF9 FGFR1 FGFR2 FGFR3 FHIT FHOD1 FIP1L1 FKBP5 FKBP8 FKTN FLG FLNA FLNC FLOT1 FLOT2 FLT1 FLT3 FLT3LG FN1 FOS FOSL1 FOSL2 FOXA2 FOXE1 FOXF1 FOXL2 FOXM1 FOXO3 FOXP3 FPR1 FSHR FST FSTL1 FTL FTO FURIN FUT2 FUT3 FXYD5 FZD1 FZD4 G6PC1 G6PD GAA GABPA GAD2 GALNS GANC GAR1 GAS6 GATA1 GATA2 GATA3 GATA4 GATA6 GBA1 GBA3 GBE1 GC GCG GCKR GCLC GCSH GDF15 GDF2 GFAP GFER GFM2 GGT1 GH1 GHR GHRL GHSR GJA1 GJA5 GJA8 GJB1 GJB2 GJB3 GJC1 GLCCI1 GLIS2 GLIS3 GLT8D2 GMFB GNA11 GNA12 GNAI1 GNAI2 GNRH1 GOPC GOT1 GP2 GPBAR1 GPC1 GPD1 GPER1 GPHA2 GPLD1 GPR162 GPR35 GPT GREM1 GRHL1 GRM1 GRN GRP GSK3B GSN GSR GSTA1 GSTM1 GSTM3 GSTP1 GSTT1 GTF2H1 GUCA2A GUCY2C GUCY2D GUSB GZMB H2AC17 H2AC8 H2AX H6PD HABP2 HACD3 HADHB HAMP HAP1 HARS1 HAVCR1 HAVCR2 HAX1 HBA1 HBA2 HBB HBEGF HCCS HCRT HDAC2 HDAC3 HDAC4 HDAC7 HEXA HEY1 HFE HGF HGFAC HIF1A HIF1AN HIPK2 HJV HLA-A HLA-B HLA-C HLA-DPB1 HLA-DQA1 HLA-DQB1 HLA-DRA HLA-DRB1 HLA-G HLF HMGA2 HMGB1 HMGN2 HMOX1 HNF1B HNF4A HNMT HNRNPA1 HNRNPAB HOXA1 HOXB1 HOXC11 HP HPGDS HPRT1 HPS1 HPS3 HPS4 HPS5 HPS6 HPSE HRH1 HRH2 HSD3B7 HSP90AA1 HSP90AB1 HSPA1A HSPA1B HSPA1L HSPA2 HSPA4 HSPA5 HSPA6 HSPA8 HSPB1 HSPB2 HSPB3 HSPBP1 HSPD1 HSPE1 HSPG2 HSPH1 HTN3 HTR1B HTR2A HTR2B HYLS1 IARS1 ICAM1 ICAM2 ICOS ICOSLG ID1 ID2 IDO1 IFI16 IFIH1 IFNA1 IFNA2 IFNB1 IFNG IFNGR1 IFNGR2 IFNL3 IFRD1 IFT122 IFT140 IFT172 IFT27 IFT43 IFT46 IFT52 IFT54 IFT56 IFT57 IFT74 IFT80 IFT88 IGF1 IGF1R IGF2 IGF2BP2 IGFBP1 IGFBP2 IGFBP3 IGFBP5 IGHMBP2 IKBKB IL10 IL10RA IL11 IL12A IL12B IL12RB1 IL12RB2 IL13 IL13RA1 IL13RA2 IL16 IL17A IL17C IL17F IL17RA IL17RC IL18 IL18BP IL18R1 IL1A IL1B IL1R1 IL1RAPL1 IL1RAPL2 IL1RN IL2 IL20 IL22 IL23A IL25 IL2RA IL2RB IL3 IL31 IL33 IL33R IL34 IL4 IL4R IL5 IL5RA IL6 IL6R IL6ST IL7 IL9 IL9R ILK INF2 ING4 INHA INHBA INHBB INPP5E INS INSR INVS IPO11 IPO5 IPO7 IPO9 IQCB1 IRAK3 IRF1 IRF5 IRS1 IRS2 ITGA1 ITGA2 ITGA2B ITGA3 ITGA4 ITGA5 ITGA7 ITGAM ITGAV ITGB2 ITGB4 ITGB6 ITGB8 ITPA IVD IVL JAG1 JAK1 JAK2 JMJD6 JUN JUP KALRN KANK1 KANSL1 KARS1 KAT2A KATNIP KCNH1 KCNJ1 KCNJ11 KCNK3 KCNN4 KCNQ1 KDM3A KDM6B KDR KHSRP KIAA0319L KIAA0586 KIF16B KIF18A KIF21A KIF3A KIF5A KIF5B KIF5C KIF7 KIFC3 KIT KITLG KL KLF11 KLF12 KLF15 KLF4 KLF6 KLRK1 KNG1 KPNB1 KRT13 KRT14 KRT16 KRT17 KRT18 KRT19 KRT20 KRT5 KRT7 KRT74 KRT8 LACTB LAMA2 LAMA3 LAMA5 LAMC2 LAMP1 LAMP2 LAP3 LARGE1 LARS1 LBP LBR LBX2 LCA5 LCAT LCK LCLAT1 LCN1 LCN2 LDHA LDHC LEF1 LEMD3 LEP LEPR LGALS1 LGALS3 LGALS4 LGALS9 LHX2 LIMK1 LIN7C LIPA LIPF LIPG LMAN1 LMNA LMO7 LMOD1 LMTK2 LNX1 LOX LOXL1 LOXL2 LPA LPAR1 LPL LPO LRAT LRBA LRG1 LRP2 LRP5 LRRC34 LRRCC1 LRRFIP2 LTA LTB4R LTBP1 LTBP2 LTBP3 LTBP4 LTC4S LTF LY86 LY96 LYST LYZ LZTFL1 MADCAM1 MAP2K1 MAP2K5 MAP3K19 MAP3K5 MAP3K7 MAP4K2 MAPK1 MAPK10 MAPK14 MAPK3 MAPK7 MAPK8 MAPKAP1 MAPKBP1 MAPT MARCKSL1 MARCO MAS1 MASP2 MAST2 MAT2A MB MBL2 MBTPS2 MC1R MCHR1 MCL1 MCM2 MDK MDM2 MECP2 MED12 MERTK MEST MET METAP2 MFAP5 MFF MGMT MGP MIA2 MICA MICALL2 MIF MIP MITF MKKS MKS1 MLN MLXIPL MMEL1 MMP1 MMP10 MMP11 MMP12 MMP13 MMP14 MMP15 MMP16 MMP17 MMP19 MMP2 MMP24 MMP25 MMP28 MMP3 MMP7 MMP8 MMP9 MORC3 MPI MPL MPO MPP1 MPP2 MPP7 MRAP MRC1 MRTFA MS4A2 MSBP1 MSMB MSN MSR1 MSRA MST1 MSTN MT-ATP6 MT-ATP8 MT-CO2 MT-ND4 MT2A MTHFR MTOR MTTP MTX1 MUC1 MUC13 MUC2 MUC3A MUC4 MUC5AC MUC5B MUC6 MUC7 MX1 MYC MYCL MYD88 MYH11 MYL3 MYLK MYO1E MYO5B MYO6 MYO7A MYO9A MYOD1 NAF1 NAGA NAGLU NAGS NARS2 NAT1 NAT2 NBAS NBN NCAN NCF1 NCF2 NCOA3 NCR1 NDRG2 NDUFAB1 NDUFS4 NEDD4 NEK1 NEK3 NEK4 NEK8 NEK9 NES NEU1 NEUROG1 NF2 NFE2L2 NFKB1 NFKBIA NGB NGF NGFR NHERF1 NHERF2 NHERF4 NHP2 NID1 NKX2-1 NLRC4 NLRC5 NLRP3 NME1 NME2 NME4 NOD1 NOD2 NODAL NOG NONO NOP10 NOS1 NOS2 NOS3 NOTCH1 NOTCH2 NOTCH3 NOTCH4 NOX1 NOX4 NPEPPS NPHP1 NPHP3 NPHP4 NPHS1 NPHS2 NPM1 NPPA NPPB NPPC NPR1 NPR2 NPSR1 NPTN NPY NPY4R NR0B2 NR1H2 NR1H3 NR1H4 NR1I2 NR1I3 NR2E3 NR3C1 NR3C2 NR4A2 NR5A1 NRAS NREP NRG1 NRIP3 NT5C1B NT5E NTF4 NTRK2 NTS NUCB2 NUDT6 NUP107 NXNL1 NXPH4 OAS1 OCA2 OCRL ODC1 OFD1 OGG1 OGT OMP ONECUT1 ORAI1 ORMDL3 OS9 OSBP2 OSM OTC OVGP1 OXA1L P2RX7 P2RY1 P2RY11 P2RY2 P2RY4 P2RY6 P4HA1 PARK7 PARN PARP2 PAX2 PAX3 PCDH15 PCDHB8 PCK2 PCM1 PCMT1 PCNA PCSK7 PDCD4 PDCD6 PDE3A PDE4A PDE4D PDE5A PDE6D PDE6G PDGFA PDGFB PDGFC PDGFRA PDGFRB PDIA3 PDP1 PDPK1 PDPN PDXP PDZK1 PECAM1 PEMT PEPD PEX1 PEX5 PEX7 PF4 PF4V1 PGF PGK1 PGM1 PGR PHB1 PHB2 PHF11 PHKG2 PHLDB2 PHOX2A PI3 PI4KA PIAS3 PIGA PIK3C2A PIK3C3 PIK3CA PIK3CG PIK3R4 PIN1 PINK1 PITRM1 PITX2 PKD1 PKD1L1 PKD2 PKDREJ PKHD1 PKHD1L1 PKLR PLA2G2A PLA2G4A PLA2G6 PLA2G7 PLAT PLAU PLAUR PLCB3 PLCD1 PLCE1 PLCG2 PLCZ1 PLEC PLEKHA6 PLG PLIN1 PLLP PLN PLOD1 PLOD2 PLOD3 PLXNC1 PLXND1 PMCH PMEL PMM2 PMPCA PNLIP PNP PNPLA3 PNPLA6 POC1B POLG2 POLR1C POMC POMGNT1 POMGNT2 POMT1 PON1 PON2 POSTN POU2AF1 PPARA PPARD PPARG PPBP PPIB PPP1R14A PPP2CA PPP2CB PPP2R1A PPP2R1B PPP2R2A PPP2R2B PPP3CA PRDM10 PRDX1 PRDX2 PRDX5 PRF1 PRG2 PRG4 PRKAA1 PRKAA2 PRKAB1 PRKACA PRKAG2 PRKAR1A PRKAR1B PRKAR2A PRKAR2B PRKCA PRKCB PRKCD PRKCE PRKCSH PRKD1 PRKDC PRKG1 PRKG2 PRL PROCR PROK1 PROK2 PROKR2 PROM1 PRPF31 PRPS1 PRSS1 PRSS2 PRSS23 PRSS3 PRSS8 PRTN3 PSAP PSMA1 PSMA2 PSMA3 PSMA4 PSMA5 PSMA6 PSMA7 PSMA8 PSMB1 PSMB10 PSMB11 PSMB2 PSMB3 PSMB4 PSMB5 PSMB6 PSMB7 PSMB8 PSMB9 PSMC1 PSMC2 PSMC3 PSMC3IP PSMC4 PSMC5 PSMC6 PSMD1 PSMD10 PSMD11 PSMD12 PSMD13 PSMD14 PSMD2 PSMD3 PSMD4 PSMD5 PSMD6 PSMD7 PSMD8 PSMD9 PSME1 PSME2 PSME3 PSME4 PSMF1 PTBP1 PTCH1 PTDSS1 PTEN PTGDR PTGDR2 PTGER2 PTGES3 PTGIR PTGS1 PTGS2 PTH PTH1R PTK2 PTN PTPA PTPN11 PTPN13 PTPN22 PTPN3 PTPRC PTPRO PTRH2 PTX3 PUS1 PYGL PYHIN1 PYY QDPR RAB11A RAB11B RAB27A RAB38 RAB5A RAB6A RAB8A RAC1 RACK1 RAD51C RAF1 RAG1 RAMP3 RAN RANBP1 RAPGEF3 RARA RARB RARRES1 RARS1 RASA1 RASAL1 RASSF1 RASSF6 RBCK1 RBMS3 RBP1 RBP3 RBP4 RBPJ RCBTB1 RCC1 RCN1 RCN2 RDX RECK REG1A REG3A RELA REN REPS1 RET RETN RETNLB REV3L RFLNB RGCC RGN RGS3 RGS5 RHAG RHO RHOA RHOD RHOH RHOQ RHOT1 RICTOR RLBP1 RLN1 RLN2 RNASE3 RNF11 RNF111 RNF168 RNF185 RNF31 RNF5 RNF7 RNPC3 RO60 ROBO1 ROBO3 ROBO4 ROCK1 ROCK2 RPGR RPGRIP1 RPGRIP1L RPS17 RPS19 RPS27A RPS4X RPS4Y1 RPS6 RPS6KA1 RPS6KA3 RPS6KB1 RSPO2 RTEL1 RTL1 RTN4 RUNX1 RUNX2 RXRA RXRB RYK RYR1 RYR2 RYR3 S100A1 S100A10 S100A12 S100A4 S100A7 S100A8 S100A9 S1PR1 S1PR2 S1PR3 SAA1 SAE1 SAGE1 SALL4 SARAF SAT1 SATB1 SBDS SCAI SCARB2 SCD SCG5 SCGB1A1 SCGB3A2 SCN4A SCNN1A SCNN1B SCNN1G SCT SCTR SCYL1 SDC1 SDCCAG8 SDK2 SEC61A1 SEC61A2 SEC61B SEL1L SELE SELENOP SELL SELP SEM1 SEMA4A SEMA7A SEPSECS SEPTIN11 SEPTIN9 SERPINA1 SERPINA12 SERPINA3 SERPINB1 SERPINB2 SERPINB3 SERPINB4 SERPINC1 SERPINE1 SERPINE2 SERPINF1 SERPINF2 SERPINH1 SETD2 SETD7 SFRP1 SFRP2 SFRP4 SFTPA1 SFTPA2 SFTPB SFTPC SFTPD SFXN3 SGCB SGK1 SGPP1 SH2D1A SH3BGRL2 SHANK2 SHBG SHH SHOX SHOX2 SHROOM3 SIGLEC1 SIGMAR1 SIL1 SIRT1 SKI SKIC2 SKIC3 SKIL SLC10A1 SLC11A1 SLC12A1 SLC12A3 SLC15A2 SLC17A5 SLC1A5 SLC22A1 SLC22A12 SLC22A4 SLC23A2 SLC24A5 SLC25A13 SLC25A38 SLC26A4 SLC26A8 SLC26A9 SLC29A3 SLC30A7 SLC34A1 SLC34A2 SLC34A3 SLC35A2 SLC37A4 SLC40A1 SLC45A2 SLC4A1 SLC4A4 SLC4A5 SLC4A7 SLC4A8 SLC5A1 SLC6A14 SLC6A18 SLC6A4 SLC7A2 SLC8A3 SLC9A1 SLC9A3 SLC9A6 SLIT2 SLPI SMAD1 SMAD2 SMAD3 SMAD4 SMAD6 SMAD7 SMARCA4 SMARCAL1 SMPD1 SMUG1 SMURF1 SMURF2 SNAI1 SNRNP35 SNRNP70 SNX4 SNX9 SOAT2 SOCS1 SOCS3 SOD1 SOD2 SOD3 SORL1 SOS1 SOST SOSTDC1 SOX10 SOX3 SOX9 SP1 SP100 SP110 SP3 SP6 SPARC SPHK1 SPINK1 SPINK5 SPINT1 SPINT2 SPP1 SPRY2 SPTLC1 SQOR SQSTM1 SRC SRCIN1 SREBF1 SRF SRP72 SRSF4 SRXN1 SRY SST SSTR2 SSTR3 ST13 STAT1 STAT2 STAT3 STAT4 STAT5B STAT6 STC1 STING1 STK16 STN1 STUB1 STX16 STX1A STX5 STX6 STX8 STXBP5L SULF1 SULF2 SULT1A3 SULT1E1 SULT2A1 SUMO2 SUV39H1 SVIL SYK SYNM SYP TAC1 TACR2 TAGLN TAGLN2 TALDO1 TAP1 TAP2 TARDBP TARS1 TAS2R38 TAX1BP1 TBX21 TBX3 TBXAS1 TBXT TCF3 TCF4 TCF7 TCF7L2 TCIM TCN2 TCTN1 TCTN2 TCTN3 TEK TERF1 TERT TET1 TET2 TF TFAP2A TFF3 TFG TFR2 TFRC TG TGFA TGFB1 TGFB2 TGFB3 TGFBR1 TGFBR2 TGFBR3 TGIF1 TGIF2 TGM2 THBD THBS1 THBS3 THBS4 THEM6 THG1L THPO THY1 TIA1 TIAM1 TICAM1 TIE1 TIMP1 TIMP2 TIMP3 TIMP4 TINAG TINF2 TJP1 TJP2 TJP3 TK2 TKT TLN1 TLR1 TLR2 TLR3 TLR4 TLR5 TLR6 TLR7 TLR8 TLR9 TM4SF1 TM6SF2 TMBIM6 TMC6 TMEM107 TMEM138 TMEM17 TMEM216 TMEM218 TMEM231 TMEM237 TMEM256 TMEM43 TMEM67 TMEM80 TMSB4X TNC TNF TNFAIP3 TNFAIP6 TNFRSF10A TNFRSF10B TNFRSF11B TNFRSF1A TNFRSF1B TNFRSF25 TNFRSF6B TNFSF10 TNFSF11 TNFSF12 TNFSF13 TNFSF13B TNFSF14 TNFSF15 TNPO3 TOLLIP TOM1 TOP1 TP53 TP53BP1 TP63 TPM1 TPMT TPO TPT1 TRAF6 TRAM2 TRAP1 TRB TREH TREM1 TRH TRIB3 TRIM21 TRIM32 TRIM33 TRIM37 TRIP12 TRPC6 TRPM6 TRPM7 TRPS1 TRPV1 TRPV4 TRPV6 TSC1 TSC2 TSLIG3C TSLP TSPAN12 TSPAN7 TSSK1B TTC21B TTC8 TTLL6 TTN TTR TUBB TUBB2B TUBB3 TUBB4A TULP1 TULP4 TWIST1 TWNK TXN TXNDC15 TYMP TYMS TYR TYRP1 UBA52 UBB UBC UBE2D1 UBE2D3 UBE2I UBE2J1 UBE2J2 UBE2L3 UBE3A UBR1 UBTF UCHL1 UCHL5 UGCG UGT1A1 UMOD UNC119 UQCRC1 UROD UROS USH1C USH2A USP10 USP13 USP9X UTP4 UTRN UTS2 VAMP3 VAMP4 VAPB VASH1 VCAM1 VCAN VCP VDAC1 VDR VEGFA VEGFC VEGFD VHL VIM VIP VIPR1 VMA21 VMP1 VPS13B VPS33A VPS45 VPS4A VTN VWF WDPCP WDR19 WDR35 WDR73 WDTC1 WFDC2 WIF1 WNK4 WNT1 WNT10B WNT3A WNT5A WNT7B WRAP53 WT1 WWTR1 XBP1 XCL1 XDH XIAP XPNPEP3 XPO1 XRCC1 XRCC3 XYLT1 YAP1 YBX1 YWHAQ YY1 ZC3H12A ZC4H2 ZEB1 ZFAT ZFP36 ZNF423 ZNF467 ZNF592 ZNF77

Column: 41419_2022_5152_MOESM3_ESM.xlsx-Sheet1-Unnamed_2
Caption: Supplementary Table S1
Genes (1725): A2M ABCB1 ABCB11 ABCB4 ABCB7 ABCC1 ABCC2 ABCC3 ABCC4 ABCC5 ABCC6 ABCD3 ABCF2 ABL1 ACAD11 ACADVL ACD ACE ACE2 ACP5 ACTA2 ACTB ACTC1 ACTN2 ACVRL1 ADA ADAM12 ADAM17 ADAM33 ADAM8 ADAMTS1 ADAMTS13 ADAMTS4 ADAMTS5 ADAMTSL1 ADCYAP1 ADH1B ADIPOQ ADIPOR1 ADIPOR2 ADK ADM ADORA2A ADORA2B ADPRH ADRB1 ADRB2 ADSL AFF4 AFP AGER AGL AGT AGTR1 AGTR2 AHI1 AHR AHRR AHSG AIF1 AIFM1 AIRE AKAP6 AKR1A1 AKT1 ALAS2 ALB ALDH2 ALDOB ALMS1 ALOX5 ALPL ALPP ALX4 AMBP ANGPT1 ANGPT2 ANKMY2 ANKS6 ANLN ANPEP ANXA1 ANXA2 ANXA5 AOC1 AOC3 AP1S1 AP3B1 APC APCS APEX1 APOA1 APOA4 APOB APOC2 APOE APOL1 APPL1 AQP1 AQP3 AQP9 AREG ARG1 ARHGAP31 ARHGEF1 ARL13A ARL13B ARL17A ARL2 ARL3 ARL4D ARL6 ARSA ARSB ASGR2 ASIC1 ASL ASS1 ASXL1 ATAD3A ATF1 ATF2 ATF4 ATF6 ATG14 ATM ATP11A ATP12A ATP1B1 ATP2A1 ATP2A2 ATP6V0A2 ATP7A ATP7B ATP8B1 AURKA AVPR2 AZIN1 AZU1 B3GAT1 B9D1 B9D2 BANF1 BARHL1 BAX BBIP1 BBS1 BBS10 BBS12 BBS2 BBS4 BBS5 BBS7 BBS9 BCHE BCL2 BCL2L1 BCR BDNF BECN1 BGLAP BID BIRC5 BLM BLOC1S3 BMI1 BMP1 BMP2 BMP4 BMP6 BMP7 BMPR2 BPI BRAF BRCA1 BRD4 BSG BTNL2 C1QTNF6 C1S C2CD3 C3 C4A C5 C5AR1 C5orf52 CA2 CA4 CABIN1 CACNA1C CADM1 CALCA CALD1 CALR CAMK2G CANT1 CANX CAPN10 CASP1 CASP3 CASP8 CASP9 CAT CAV1 CAV2 CBL CBS CC2D2A CC2D2B CCBE1 CCDC28B CCK CCKBR CCL11 CCL17 CCL18 CCL19 CCL2 CCL21 CCL22 CCL24 CCL26 CCL27 CCL3 CCL4 CCL5 CCL7 CCL8 CCN1 CCN2 CCN4 CCN5 CCNA2 CCNB1 CCND1 CCP110 CCR1 CCR2 CCR3 CCR4 CCR5 CCR6 CCR7 CCR9 CD14 CD160 CD163 CD1C CD207 CD209 CD226 CD248 CD274 CD28 CD2AP CD33 CD34 CD36 CD38 CD4 CD40 CD40LG CD44 CD52 CD55 CD59 CD5L CD63 CD68 CD69 CD79A CD80 CD8A CDC42 CDH1 CDH23 CDK1 CDK2 CDKAL1 CDKL1 CDKL2 CDKL3 CDKN1A CDKN2A CDKN3 CDX2 CEACAM3 CEBPA CEBPB CEBPZ CEL CELSR2 CENPA CEP104 CEP120 CEP164 CEP290 CEP41 CEP76 CETP CFAP418 CFHR1 CFL1 CFLAR CFTR CGA CHAT CHGA CHI3L1 CHIA CHIT1 CHKB CHRM1 CHUK CLCA1 CLCA2 CLCA4 CLCN1 CLCN2 CLCN3 CLCN4 CLCN5 CLCN7 CLCNKA CLCNKB CLDN16 CLDN5 CLEC12A CLEC7A CLIC1 CLPS CLU CNR1 CNR2 CNTLN COL14A1 COL18A1 COL1A1 COL1A2 COL2A1 COL3A1 COL4A2 COL4A3 COL5A1 COL6A3 COMMD1 COMP COPB1 COPE COQ2 COQ6 CORO1A CP CPB1 CPLANE1 CPOX CPT1A CPT2 CR1 CREB1 CREBBP CRHR1 CRIM1 CRLF1 CRP CRYAB CSE1L CSF1 CSF2 CSF3 CSF3R CSK CSN1S1 CSNK2A1 CSPP1 CSRP1 CST3 CSTB CTC1 CTF1 CTLA4 CTNNB1 CTSB CTSD CTSG CTSL CTSS CUBN CUX1 CX3CR1 CXADR CXCL1 CXCL10 CXCL11 CXCL12 CXCL13 CXCL2 CXCL3 CXCL5 CXCL8 CXCL9 CXCR1 CXCR2 CXCR3 CXCR4 CXCR5 CYBA CYBB CYCS CYGB CYP11A1 CYP17A1 CYP19A1 CYP1A1 CYP1A2 CYP26A1 CYP27A1 CYP2C19 CYP2D6 CYP2E1 CYP2J2 CYP2R1 CYP3A4 CYP7B1 CYTH2 DAB2 DAG1 DCDC2 DCK DCLK1 DCN DCTN1 DDAH1 DDHD1 DDIT3 DDR1 DDR2 DDX41 DDX5 DEFA1 DEFA4 DEFB1 DEFB103A DEPDC5 DERL1 DES DGUOK DHCR24 DHCR7 DHFR DKC1 DKK1 DKK3 DLAT DLD DLK1 DLL4 DLX3 DMBT1 DMD DNAH8 DNAJB1 DNASE1 DNMT1 DOCK6 DOLK DPH1 DPP4 DRC7 DRD2 DRD4 DTL DUSP19 DYNC2H1 DYNC2I1 DYNC2I2 DYNC2LI1 DYNLL1 DYNLT2B E2F1 ECE1 EDN1 EDNRA EDNRB EEA1 EEF1A1 EFHC2 EFS EGF EGFR EGLN3 EGR1 EHD1 EHMT2 EIF2AK2 EIF2S1 ELANE ELAVL1 ELK1 ELN ELOB ELOVL6 ENG ENO1 ENO2 ENPP1 ENPP2 ENTPD1 ENTPD2 EOGT EP300 EPAS1 EPCAM EPHA3 EPHX1 EPO EPX ERBB2 ERBB3 ERBB4 ERLIN1 ERP29 ESR1 ETFA ETS2 EVC EVC2 EXOC7 EZH2 EZR F10 F11R F13A1 F2 F2R F2RL1 F2RL2 F3 F5 F7 F9 FADD FADS1 FADS2 FAH FAM120A FAN1 FAP FAS FASLG FBL FBLN2 FBLN5 FBN1 FBRS FCER1A FCER2 FCGR2A FCGR2B FCN2 FDFT1 FDPS FECH FGA FGF1 FGF10 FGF19 FGF2 FGF21 FGF23 FGF7 FGF9 FGFR3 FHOD1 FIP1L1 FKBP5 FKBP8 FLNA FLOT1 FLOT2 FLT1 FLT3 FLT3LG FN1 FOS FOSL1 FOXA2 FOXE1 FOXF1 FOXM1 FOXO3 FOXP3 FPR1 FST FTL FTO FURIN FUT2 FUT3 FZD1 FZD4 G6PC1 G6PD GAA GABPA GAD2 GALNS GAR1 GAS6 GATA1 GATA2 GATA3 GATA4 GATA6 GBA1 GBA3 GBE1 GC GCG GCKR GCLC GDF15 GDF2 GFAP GFER GFM2 GGT1 GH1 GHR GHRL GJA1 GJB1 GJB2 GJB3 GJB4 GJC1 GJC3 GLIS2 GLIS3 GMFB GNA11 GNRH1 GOT1 GP2 GPBAR1 GPC1 GPD1 GPHA2 GPR35 GPT GREM1 GRN GRP GSK3B GSN GSR GSTA1 GSTM1 GSTM3 GSTP1 GSTT1 GTF2H1 GTF2H2 GUCY2C GUCY2D GUSB GZMB H2AX H6PD HABP2 HACD3 HADHB HAMP HAP1 HAVCR1 HAVCR2 HAX1 HBA1 HBA2 HBB HBEGF HCCS HCRT HDAC2 HDAC3 HDAC4 HDAC7 HEXA HEY1 HFE HGF HIF1A HIPK2 HJV HLA-A HLA-B HLA-C HLA-DPB1 HLA-DQA1 HLA-DQB1 HLA-DRA HLA-DRB1 HLA-G HLF HMGA2 HMGB1 HMGN2 HMOX1 HNF1B HNF4A HNMT HNRNPA1 HNRNPAB HOXA1 HP HPRT1 HPS4 HPSE HRH1 HRH2 HSD3B7 HSP90AA1 HSP90AB1 HSPA1A HSPA4 HSPA5 HSPA8 HSPB1 HSPB2 HSPD1 HSPG2 HSPH1 HTN3 HTR1B HTR2A HTR2B HYLS1 IARS1 ICAM1 ICAM2 ICOS ID1 ID2 IDO1 IFIH1 IFNA1 IFNA10 IFNA17 IFNA2 IFNB1 IFNG IFNGR1 IFNGR2 IFNL3 IFNL4 IFT122 IFT140 IFT172 IFT27 IFT43 IFT46 IFT52 IFT54 IFT56 IFT57 IFT74 IFT80 IFT88 IGF1 IGF1R IGF2 IGF2BP2 IGFBP1 IGFBP2 IGFBP3 IGFBP5 IGHMBP2 IKBKB IL10 IL10RA IL11 IL12A IL12B IL12RB1 IL12RB2 IL13 IL13RA1 IL13RA2 IL16 IL17A IL17C IL17F IL17RA IL17RC IL18 IL18BP IL18R1 IL1A IL1B IL1R1 IL1RAPL2 IL1RN IL2 IL20 IL22 IL23A IL25 IL2RA IL2RB IL3 IL31 IL33 IL33R IL34 IL4 IL4R IL5 IL5RA IL6 IL6R IL6ST IL7 IL9 ILK INF2 INHA INHBA INPP5E INS INSR INVS IPO5 IPO9 IQCB1 IRAK3 IRF1 IRF5 IRS1 IRS2 ITGA1 ITGA2 ITGA2B ITGA3 ITGA4 ITGA5 ITGA7 ITGAM ITGAV ITGB2 ITGB6 ITGB8 ITPA JAG1 JAK1 JAK2 JMJD6 JUN KALRN KAT2A KATNIP KCNJ11 KCNK3 KDM3A KDR KIAA0586 KIF3A KIF5B KIF7 KIFC3 KIT KITLG KLF15 KLF4 KLF6 KLRK1 KNG1 KPNB1 KRT14 KRT16 KRT18 KRT19 KRT5 KRT7 KRT8 LAMA2 LAMA3 LAMA5 LAMC2 LAP3 LARS1 LBP LBR LBX2 LCA5 LCAT LCK LCN1 LCN2 LDHA LEF1 LEP LEPR LGALS1 LGALS3 LGALS9 LHX2 LIPA LIPF LIPG LMAN1 LMNA LMOD1 LOX LOXL2 LPA LPL LPO LRAT LRBA LRP2 LRP5 LRRCC1 LTA LTBP1 LTBP2 LTBP3 LTBP4 LTC4S LTF LY86 LY96 LYST LYZ LZTFL1 MADCAM1 MAP2K1 MAP2K5 MAP3K5 MAP3K7 MAP4K2 MAPK1 MAPK10 MAPK14 MAPK3 MAPK7 MAPK8 MAPKAP1 MARCKSL1 MARCO MAS1 MASP2 MAT2A MB MBL2 MBTPS2 MC1R MCHR1 MCL1 MCM2 MDK MDM2 MECP2 MED12 MET MGMT MGP MIA2 MICA MICALL2 MIF MKKS MKS1 MLN MLXIPL MMEL1 MMP1 MMP10 MMP11 MMP12 MMP13 MMP14 MMP15 MMP16 MMP17 MMP2 MMP24 MMP25 MMP3 MMP7 MMP8 MMP9 MPI MPL MPO MRC1 MRTFA MS4A5 MSBP1 MSN MSR1 MSRA MST1 MSTN MT-ATP6 MT-ND4 MT2A MTHFR MTOR MTTP MTX1 MUC1 MUC13 MUC6 MX1 MYC MYD88 MYH11 MYO5B MYO7A MYO9A NAF1 NAGLU NAGS NAT1 NAT2 NBAS NBN NCAN NCF1 NCF2 NCOA3 NCR1 NDRG2 NDUFS4 NEDD4 NEK1 NEK4 NEK8 NEK9 NELL1 NES NEU1 NFE2L2 NFKB1 NFKBIA NGF NGFR NHERF1 NHP2 NID1 NKX2-1 NLRC4 NLRC5 NLRP3 NME1 NOD1 NOD2 NODAL NONO NOP10 NOS1 NOS2 NOS3 NOTCH1 NOTCH2 NOTCH3 NOTCH4 NOX1 NOX4 NPEPPS NPHP1 NPHP3 NPHP4 NPHS1 NPHS2 NPM1 NPPA NPPB NPPC NPR2 NPY NR0B2 NR1H2 NR1H3 NR1H4 NR1I2 NR1I3 NR2E3 NR3C1 NR3C2 NRAS NRG1 NRIP3 NT5E NTF4 NTRK2 NTS NUCB2 NUP107 NXNL1 NXPH4 OAS1 ODC1 OFD1 OGG1 OGT ONECUT1 ORAI1 ORMDL3 OSM OTC OXA1L P2RX7 P2RY4 P2RY6 P4HA1 PAH PARK7 PARN PARP2 PAX2 PCDH15 PCK2 PCM1 PCMT1 PCNA PDCD4 PDCD6 PDE3A PDE4D PDE5A PDE6D PDGFB PDGFC PDGFRA PDGFRB PDIA3 PDP1 PDPK1 PDPN PDXP PDZK1 PECAM1 PEMT PEPD PEX1 PEX5 PF4 PF4V1 PGF PGK1 PGM1 PGR PHB1 PHB2 PHKG2 PI4KA PIAS3 PIGA PIK3C2A PIK3C3 PIK3CA PIK3CG PIN1 PINK1 PITRM1 PITX2 PKD1 PKD1L1 PKD2 PKDREJ PKHD1 PKHD1L1 PKLR PLA2G2A PLA2G4A PLA2G7 PLAT PLAU PLAUR PLCB3 PLCG2 PLEC PLG PLIN1 PLLP PLXNC1 PMM2 PMPCA PNLIP PNPLA3 PNPLA6 POC1B POLG2 POLR1C POMC POMGNT1 POMGNT2 PON1 POSTN POU2AF1 PPARA PPARD PPARG PPBP PPIB PPP1R14A PPP2CA PPP2CB PPP2R1A PPP2R1B PPP2R2A PPP2R2B PPP3CA PRDM10 PRDX1 PRDX2 PRDX5 PRF1 PRG2 PRG4 PRKAA1 PRKAA2 PRKAB1 PRKACA PRKAG2 PRKAR1A PRKAR1B PRKAR2B PRKCA PRKCB PRKCD PRKCSH PRKD1 PRKDC PRKG1 PRL PROCR PROM1 PRPF31 PRSS1 PRSS3 PRTN3 PSAP PSMA3 PSMA4 PSMA6 PSMA7 PSMB10 PSMB5 PSMB8 PSMB9 PSMC1 PSMC2 PSMC3 PSMC5 PSMC6 PSMD1 PSMD10 PSMD12 PSMD3 PSMD8 PSME1 PSME3 PTBP1 PTCH1 PTDSS1 PTEN PTGDR PTGER2 PTGES3 PTGIR PTGS1 PTGS2 PTH PTH1R PTK2 PTN PTPA PTPN11 PTPN13 PTPN22 PTPN3 PTPRC PTPRO PTRH2 PTX3 PYGL PYHIN1 PYY QDPR RAB11A RAB27A RAB38 RAB5A RAB8A RAC1 RACK1 RAF1 RAG1 RAMP3 RAN RAPGEF3 RARA RARB RASSF1 RBCK1 RBMS3 RBP1 RBP4 RBPJ RCC1 RCN2 RDX RECK RELA REN RET RETN RGN RHAG RHO RHOA RHOD RICTOR RLBP1 RLN1 RLN2 RNASE3 RNF185 RNF31 RNPC3 RO60 ROBO1 ROCK1 ROCK2 RPGR RPGRIP1 RPGRIP1L RPS17 RPS19 RPS27A RPS4X RPS4Y1 RPS6 RPS6KA1 RPS6KA3 RPS6KB1 RSPO2 RTEL1 RTL1 RTN4 RUNX1 RUNX2 RXRA RYK RYR1 S100A1 S100A10 S100A12 S100A9 S1PR1 S1PR2 S1PR3 SAA1 SAT1 SATB1 SBDS SCARB2 SCD SCGB1A1 SCN1A SCNN1A SCT SCYL1 SDC1 SDCCAG8 SDK2 SELE SELENOP SELL SELP SEMA4A SEPSECS SEPTIN6 SEPTIN9 SERPINA1 SERPINA12 SERPINA3 SERPINA7 SERPINB2 SERPINB3 SERPINB4 SERPINC1 SERPINE1 SERPINF1 SERPINF2 SERPINH1 SETD2 SETD7 SFRP1 SFRP2 SFRP4 SFTPA2 SFTPC SFTPD SGK1 SH2D1A SHBG SHH SHOX SHOX2 SIGLEC1 SIGMAR1 SIL1 SIRT1 SKI SKIC2 SKIC3 SKIL SLC10A1 SLC10A2 SLC11A1 SLC17A5 SLC1A5 SLC22A1 SLC22A4 SLC23A2 SLC25A13 SLC25A38 SLC26A4 SLC26A9 SLC29A3 SLC30A7 SLC34A2 SLC35A2 SLC37A4 SLC40A1 SLC4A1 SLC4A4 SLC4A5 SLC5A1 SLC6A18 SLC6A4 SLC7A2 SLC9A1 SLIT2 SLPI SMAD1 SMAD2 SMAD3 SMAD4 SMAD6 SMAD7 SMARCA4 SMPD1 SMUG1 SMURF1 SMURF2 SNAI1 SNRNP35 SNRNP70 SNX4 SOAT2 SOCS1 SOCS3 SOD1 SOD2 SOD3 SORL1 SOS1 SOST SOX3 SOX9 SP1 SP100 SP110 SP3 SPARC SPHK1 SPIB SPINK1 SPINT2 SPP1 SPRY2 SQSTM1 SRC SREBF1 SRF SRP72 SRSF4 SRY SST SSTR2 SSTR3 STAR STAT1 STAT2 STAT3 STAT4 STAT5B STAT6 STING1 STK16 STX6 STXBP5L SULF1 SULF2 SULT1A3 SULT1E1 SULT2A1 SYK SYNM SYP TAC1 TAGLN TAGLN2 TALDO1 TAP1 TAP2 TARDBP TBX21 TBX3 TBXAS1 TBXT TCF3 TCF4 TCF7L2 TCN2 TCTN1 TCTN2 TCTN3 TEK TERF1 TERT TET2 TF TFAP2A TFF3 TFR2 TFRC TG TGFA TGFB1 TGFB2 TGFB3 TGFBR1 TGFBR2 TGFBR3 TGIF1 TGM2 THBD THBS1 THBS3 THBS4 THPO THY1 TIA1 TICAM1 TIE1 TIMP1 TIMP2 TIMP3 TIMP4 TINAG TINF2 TJP1 TJP2 TK2 TKT TLN1 TLR1 TLR2 TLR3 TLR4 TLR5 TLR6 TLR7 TLR8 TLR9 TM6SF2 TMEM107 TMEM138 TMEM17 TMEM216 TMEM218 TMEM231 TMEM237 TMEM256 TMEM67 TMEM80 TMSB4X TNC TNF TNFAIP3 TNFAIP6 TNFRSF10A TNFRSF10B TNFRSF11B TNFRSF1A TNFRSF1B TNFRSF25 TNFRSF6B TNFSF10 TNFSF11 TNFSF12 TNFSF13 TNFSF13B TNFSF14 TNFSF15 TNPO3 TOLLIP TOP1 TP53 TP53BP1 TP63 TPMT TPO TPT1 TRAF6 TRAM2 TRAP1 TRB TREH TREM1 TRIB3 TRIM21 TRIM32 TRPC6 TRPV1 TRPV4 TRPV6 TSC1 TSC2 TSLIG3C TSLP TSPAN7 TSPY1 TTC21B TTC8 TTLL6 TTN TTR TUBB TUBB3 TULP4 TWIST1 TWNK TXN TXNDC15 TYMP TYMS UBA52 UBB UBC UBE2D1 UBE2I UBE2J1 UBE2J2 UBE2L3 UBE3A UBR1 UBTF UCHL1 UGCG UGT1A1 UMOD UROD UROS USH1C USH2A USP10 USP9X UTP4 UTRN UTS2 VAMP4 VAPB VCAM1 VCAN VCP VDAC1 VDR VEGFA VEGFC VEGFD VHL VIM VIP VIPR1 VPS13B VPS4A VTN VWF WDPCP WDR19 WDR35 WDTC1 WIF1 WNK4 WNT1 WNT3A WNT5A WRAP53 WT1 WWTR1 XBP1 XCL1 XDH XIAP XPNPEP3 XPO1 XRCC1 XRCC3 YAP1 YBX1 YWHAQ YY1 ZC3H12A ZC4H2 ZEB1 ZFP36 ZNF423 ZNF467 ZNF77
